Source: Rummagene, which extracts columns of genes from supplementary tables. Genes are given as human symbols even where the study used another organism, and not in the table's order.

Genes (17): HSPD1, IL10, SOD2, GPX1, GPX3, YWHAZ, CCL20, HSPA1A, SOD1, NLRX1, NLRC5, IL18, CCL5, NLRP3, CCL4, NLRC3, IL6
Column: fphys-12-707757.nxml--Gene
Caption: Real-Time PCR system (Applied Biosystems). Oligonucleotide primer sequences specific for chicken are listed in **Table 2**  Oligonucleotide primers for real-time qPCRCCL4CCL5CCL20GPX1GPX3HSP27HSP60HSP70HSP90IL6IL10IL18NLRC3NLRC5NLRP3NLRX1SOD1SOD2TNF-αYWHAZ

Paper: PMC8339925
